Paper: PMC12658036
Source: Rummagene, which extracts columns of genes from supplementary tables. Genes are given as human symbols even where the study used another organism, and not in the table's order.

Column: 41598_2025_25964_MOESM5_ESM.xlsx-Sheet1-Supplementary_Table_1_The_list_of_546_proteins_specific_to_pLV3-CMV-AR-TurboID_H2O2_group
Genes (542): TUBA8, MDN1, WDR81, LSR, POLR2C, ALG2, REPS2, KRT36, GEMIN5, TELO2, MMS19, RMND1, NDUFAF3, TUBA1C, ATG2B, TLK2, GPALPP1, WASL, VIPAS39, MSL2, HP1BP3, MOB4, ACO1, PABPN1, CCDC13, MT-ATP6, RNF187, PIK3R1, SORBS3, ABCC4, SUPV3L1, CUX1, NFXL1, CAMSAP2, MED1, FAM174A, PPA2, TRIM11, GRTP1, DYNLL1, SLC25A16, SLC25A40, TTC31, HOXC13, NIPBL, TYSND1, COPE, HK2, ATIC, SEMA3C, AGO3, GEMIN2, RNF169, NUB1, GPS1, ZNF239, PCGF3, LARS2, RPL36AL, MOGS, TADA3, FOXRED2, ARHGAP39, FAF1, WDR1, PAFAH1B1, HSDL1, SURF4, GAB1, PPP6R1, COX7A2, PLEKHH3, DHX57, HDGFL2, DUSP14, INPP5K, MEX3B, PSD3, GALNT3, ATXN3, ATL3, RRP36, TAF1, ZNF250, GIPC1, PITX1, CAST, EXT2, CHAF1A, DES, MTARC2, ANAPC1, TRIM68, DDX51, EPB41L1, DROSHA, SRBD1, VRK1, RBMX2, SGF29, PCNA, EIF2B5, ACAD9, MEX3D, WDR91, GPN3, NEK2, TES, ECI1, RNASEH2C, BTF3, VASP, AGAP3, APPL2, C17orf75, KANSL2, GNAI3, ARPIN, CAP1, CARMIL1, POLA1, PMS1, GRK2, FBRS, WAC, TBX3, RRP8, TUBA1B, CEP78, ZNF511, TACC3, COBLL1, FBRSL1, SIPA1, CTTNBP2NL, POM121C, CASP3, PBDC1, CDC20, CRTC2, EIF2AK2, GGCT, SENP7, COPS7A, ESS2, UFM1, SERPINC1, WDR7, SKA3, ANKRD11, SIK2, TRIM4, ELP4, MGAM2, PFN2, SLBP, CENPE, NBN, ABCB10, MTARC1, HPS5, WDR41, STAT3, DLG5, LRRC41, TMEM223, KDM4A, RRM1, N4BP2, GPATCH4, WWP2, YEATS2, POLR3C, PARP12, RCC1L, UBE2M, LDLR, HYOU1, CORO1B, DNAJB14, TTC12, PEBP1, RAB2B, RPS10, CPNE1, C2CD2, ARL8A, ARAP1, ARHGEF11, ILK, STMN1, GSTM3, POLD1, MTPN, PEX11G, SRFBP1, NAF1, ACAP2, PHKG2, DIAPH3, TTF2, PSIP1, CHLSN, IFT56, SETX, EXOC8, IFT74, ZBTB11, TONSL, AAGAB, FKBP11, GTPBP1, CDCA8, RNF40, ZNF282, MRPL2, MELK, ZNF121, PRKAB1, CLK2, CCZ1B, ARID5B, DEPDC1B, NHSL3, DR1, CNOT9, IFT140, PSMD9, REXO4, GTF2B, MAMDC4, WDHD1, MARK3, MLEC, DRG2, BUD31, CGNL1, PRICKLE2, GAPVD1, YIF1B, EIF4A2, SNRPC, KRT77, HACL2, DYNC2I2, MALT1, EGFR, ARL14EP, SRGAP1, ARHGEF18, NSMCE3, CTSL, CDK5RAP1, PEA15, ENAH, MTO1, EXOC1, AAR2, MAST2, SURF6, ARHGEF16, PIK3C3, CITED2, MRPL23, SEPTIN6, DMAC2, DNAJC1, TSPYL1, MAP2, PRKACB, FAM120B, HLA-A, RNF113A, SOWAHB, RAB11FIP5, HIVEP2, EXOSC7, HIBCH, ACACB, GOLGA5, PTOV1, FASTKD2, SECISBP2L, DDC, QSOX1, TOP3A, CYB5A, ANKS1A, GMPPA, BCLAF3, RWDD2A, ARHGAP19, NUSAP1, LSM2, FZR1, IST1, BORCS5, DOCK6, SMAP2, PTPN11, KIFBP, PGM3, KLF3, MRTFA, PCGF2, TXNL1, KIAA1143, EXTL2, DIS3L, MAP7D3, HOXC9, NMT1, NLK, DMXL1, MIPOL1, CAPN5, RNF114, RAB3GAP1, MTMR1, HBD, PAAF1, CHCHD1, PACSIN2, TRIM8, POLK, ERCC1, FAM114A1, ATPAF2, AURKB, TRAPPC3, TP53INP1, NPRL3, PRC1, FBXO22, TBC1D17, MOCS2, TUBGCP4, PRKCI, PPP2CB, TMEM126B, TCHP, ANKRD12, CDK7, AKR1A1, PUM3, SYNGR2, PAWR, TMTC3, H3-7, LARP1B, ATF3, RP9, CUL4A, NFKB2, ALG13, TRMT44, PHLDB1, ARHGAP35, IRAK4, ARGLU1, MED20, DIAPH2, BLVRA, KBTBD7, ZNF787, POLR3B, PAXIP1, RAD23B, KRT4, ARPC3, AP2S1, NCK1, NCBP2, PWP1, RIF1, CDK19, BTRC, NSD2, NUP37, TENT4B, CHD3, GSK3B, TNRC6C, ACY1, TUBB8, LRWD1, CDKN1A, REXO1, EMSY, ZNF776, HMGA1, AASDHPPT, NEDD1, LLGL2, ZNF316, MGA, RUFY1, SMURF1, RABL3, GGA1, DCTN1, NF2, KRT13, CWC27, USP36, PYGB, TM9SF3, ZMAT5, LRCH4, PTPN14, USP32, PBK, TRIP12, RRAGB, SREK1IP1, HAUS6, AGPAT5, PMPCB, MAP7D1, CDC123, WDR44, EEF1B2, CRIP2, ANKRD44, ZNF275, SCCPDH, RPS4Y1, KRT82, MYO9B, HOMER2, R3HDM4, D2HGDH, AFTPH, SMC5, PARD3B, GSR, AKTIP, RGP1, DPF1, WDR55, VPS72, SVIL, SHMT1, DNAJB2, STK24, MSTO1, USP6NL, GPKOW, CRYBG1, COIL, CHTF18, DAAM1, PIMREG, C19orf47, LAMTOR2, PAK1IP1, PTPN23, MAP2K2, MCMBP, LETMD1, CWF19L1, KDM4B, DDX43, MTG1, TIMM29, ELL, NRBF2, ARPC5, LUC7L2, CNOT4, INTS12, HMGB2, ZNHIT6, THTPA, CHDH, MOCOS, NUBP2, PIP4P1, CDC37L1, COXFA4L2, ATP5F1D, EXOC5, MORC2, GLOD4, SRRM1, TTC9C, RNF138, BAP1, CALR, ECPAS, RAB3B, FAM76A, GPATCH3, ACBD3, FAU, GUSB, SPR, MAP2K7, GRB10, TBC1D10B, FOXO3, NUAK2, GFM1, MAP1S, SLC30A9, DYNC1LI1, MAGI1, CLMN, GEMIN4, NXT2, TTLL12, GEN1, INPP5F, ARPC5L, PPP1R9B, GTPBP8, UBXN1, SPRYD4, LANCL1, SARAF, MOCS1, MTHFD2, SAR1A, SENP2, NEBL, IQSEC1, CADPS2, GDAP1, MSL1, RWDD1, MIER1, GPAM, LIMK2, NDUFA12, SCAPER, TACC1, AHNAK2, FKBP3, GRWD1, ANXA2, CSN2, UQCC5

Column: 41598_2025_25964_MOESM7_ESM.xlsx-Sheet1-Unnamed_5
Genes (21): RNF138, SMURF1, RNF187, TRIM68, TRIM4, TRIP12, TRIM8, ALG13, RNF40, BAP1, RNF113A, UFM1, USP32, WWP2, RNF114, MSL2, TRIM11, CTSL, USP36, RNF169, FAU
